Paper: PMC8194937
Source: Rummagene, which extracts columns of genes from supplementary tables. Genes are given as human symbols even where the study used another organism, and not in the table's order.

Column: FSN3-9-2823.nxml--Abbr
Caption: StepOnePlus Real‐Time PCR System. Primer sequences and gene name abbreviations are listed in Table **1**  Sequences of primers used in the studyPPARGFASNSCD1FABP4ACCSREBP1HslADIPOQTBPUCP1PGC1AEbf2EregCOX2Prdm16ActB
Genes (10): ADIPOQ, FABP4, FASN, MT-CO2, PPARG, PPARGC1A, SCD, SREBF1, TBP, UCP1
